Paper: PMC6280657
Gene lists read by software from the paper's tables and supplementary files (Rummagene). Names were converted to human gene symbols, whatever the organism studied; row order is not kept.

Column: v1.xml-Table_2-Gene
Genes (7): GMNC, GLIS3, GLIS1, SERPINB1, CTDP1, PCDH8, APOE
